Source: Rummagene, which extracts columns of genes from supplementary tables. Genes are given as human symbols even where the study used another organism, and not in the table's order.

Genes (18): ZNF200 SET MANF SERPINE2 ZFP36L1 SERPINC1 CYTH1 OR2AE1 ARHGAP26 OR51G2 ARHGEF5 NHERF2 OR1L1 SP7 EIF2B5 SERPINE1 KDR WASHC1
Column: v1.xml-Table_1-Gene_Symbol

Paper: PMC3324333
